Paper: PMC10121907
Gene lists read by software from the paper's tables and supplementary files (Rummagene). Names were converted to human gene symbols, whatever the organism studied; row order is not kept.

Column: v1.xml-Table_2-Marker
Genes (6): CD4 CD44 CD8A CXCR4 IFNG TNF
